Source: Rummagene, which extracts columns of genes from supplementary tables. Genes are given as human symbols even where the study used another organism, and not in the table's order.

Genes (6): CCL2, CCL5, CXCL10, GAPDH, IL6, SPHK1
Column: fimmu-16-1764754.nxml-Table_1-Target_gene

Paper: PMC12855086
